Source: Rummagene, which extracts columns of genes from supplementary tables. Genes are given as human symbols even where the study used another organism, and not in the table's order.

Genes (541): MATCAP2 MAP4 HHIP PANK3 VASP MX1 PFN1 MVK PTX3 ENC1 PDE1C GLIS3 OGFRL1 JAK3 FOXA2 RPP38 HLA-F BEX2 NOL4L DPYSL2 CLDN11 EHD4 PCOLCE MERTK TJP2 PLIN2 TYW2 NEU3 ALDH3B1 SORBS2 DNAJC22 MAGEA6 KCNN3 RMND5B IFT57 ACOT7 ISG20 EPHA2 ZDHHC2 DYNC2LI1 APLN LATS2 TANC2 ZYX PSMB8 ANO6 PHACTR2 ABLIM3 OSMR SOX9 FLVCR2 HSD17B11 AHNAK F2R FZD4 IFI44L CLIP1 ZSCAN18 RAB3B MRPS33 MPZL2 CD200 NECAB3 CENPE CCND3 TPD52 TSC22D1 CHPF ARHGAP24 SELL ETFB CKB PVR HSD3B7 KIF16B ANKRD1 DOCK10 RAP2A MICB SHISA3 AMOTL2 MTERF1 SLFN5 IFIT3 SLC2A3 DLGAP5 CES1 ZNF550 RIPK4 ZDHHC13 CTSZ APOL4 RAMP2 PPARG ARSJ SPAAR EBNA1BP2 MBTPS2 B9D1 MYH9 TTC39A ANG CYB5A SHANK2 ENG FADS2 SYCE2 PTP4A3 NUP210 CDH2 RCN3 LETMD1 CCDC34 SEC14L5 S100P ABCC3 ARL4A SLC14A1 A2M MICAL2 MGARP PDGFB SORL1 EPDR1 NEGR1 UBAC2 TSPAN7 PLK3 TPM1 FYB1 RASSF5 PRAME PON3 PEA15 PTGES SPATA7 KHDRBS3 EI24 TSPAN14 IFITM1 PDE7B SKIL NRG1 TNFSF15 HMGCL ACO1 UBE2G2 TNFAIP2 TMEM92 GRIP1 FADS3 UBE2L6 SNAP25 COL1A1 B4GALT3 GNG12 DDR1 OASL APOL6 ACVRL1 IMPA2 IGF2BP2 PPL RAB27B ASCC1 IRF9 ROBO4 KSR2 ZNF610 GLCE CCND1 IQGAP1 RPGR LYPD1 INO80C SULT1B1 TNFSF18 ADAMTS4 TANC1 SUMF2 TAGLN HBEGF TXNRD2 RTN4 CHST14 ACKR4 MYO9B SAMD4A SEMA3D RNF213 IFI35 TIMP1 FST PTPRN MAP7D3 ADAM9 ATP6V0A1 CLK4 ADPRHL1 FRMD6 ZNF581 RPP25L SAT2 DESI1 BOK KRT8 LMNA TBC1D4 IGF1 PRSS23 COL13A1 AKR1C2 AKAP12 CEP55 EDN1 ABL2 ARHGEF10 MLPH DHCR24 NCR3LG1 PTPN3 KLHDC1 MAP1B USP48 NEBL DRAM1 ISOC1 CLIC4 PTTG1IP TIAM1 FHL2 LPAR6 POLR2I VCAN B3GALNT1 HERC5 ACTN4 IFIT2 RAET1G ZNF416 PNMA2 KLF5 LY96 SLC25A3 PARP9 OMA1 LAGE3 RRAS ZSWIM6 LUZP1 NES SWAP70 CAV2 ANKRD50 ANPEP HLA-B LGALS9 DLG3 SPINT2 AKR1C1 BABAM1 CCDC190 ZNF287 LRRC8C PLXNA2 SLC27A5 TMEM154 GPR176 KNL1 ADGRF4 SDHAF3 DKK1 EREG PPP1R13L PICALM HACD1 ARHGAP22 SACS SEMA3C SHCBP1 ENTPD1 PRRG2 QPRT GPRIN3 FERMT3 POLG2 ELF3 ASS1 AP1M1 CTSD PCED1A PAWR FBXL19 PLSCR1 ADAMTS6 AIG1 CYP24A1 GBE1 NFKBIE SGK1 ERCC6 GLIPR1 PPM1N RCAN3 ADGRV1 VEPH1 RFESD RNF157 CEP170 FRMD4A SIX1 VCL KIF20A ZNF883 VCP GDF15 BATF3 FDFT1 MACF1 ZNF106 ACTG1 PARD6B ARAP2 CFB ZNF548 PTPRF STARD4 MTMR10 MZT1 MOK TUBB6 EHBP1L1 WLS TNFSF4 IL18 ERCC2 TOM1L1 DUSP23 SMURF2 ACTR3 PHYH CHST15 TMEM116 COL7A1 TEAD3 PTK2B HYI CFAP263 SPRY2 ZNF688 DLC1 TPM4 PSAP CYBA CDKN1A ASAH1 GLRX CSTF3 STK25 BMP6 NAV2 SLC7A11 MYL9 IFIT5 KYNU MAD2L2 GALT DSG2 FAM24B CALD1 APBB2 CAVIN1 NMT2 CRIP1 ESM1 ABTB2 NFE2L3 POLH RAI14 SQOR ARVCF ARHGEF28 MPP4 RGS4 MYDGF UACA LACTB2 NEK11 LTA4H ACAT2 PNPLA3 PCOLCE2 LOXL2 SEMA6A GCA ADGRE5 DIAPH3 ABCG2 REEP1 ODAD4 SERPINE1 CSRP1 IFITM10 KPNA6 GDF6 TPD52L1 MMAB ACLY TXNRD1 DHCR7 ZNF431 AXL APOL1 FLNA ELOVL7 RNF32 TRAPPC6A IFNGR1 FSTL1 RAB11FIP1 ZNF134 RASSF8 CYB5D2 DKK3 STC1 ZIC2 CDKL2 CTSA ANKZF1 DDAH1 CSRP2 MGP GGH NSD2 UCP2 IFIH1 PXDC1 NOB1 ACSL5 RGMB CEBPD LPCAT2 MAFF PEX16 PRC1 DAZAP1 GNAI1 SLC12A4 MOCOS IKBIP NAV1 EVA1A LASP1 SOX17 B4GALNT1 MAP2K1 RAB20 ARHGDIA CCL5 ACSL3 CDR2 STARD13 NAV3 LPIN1 FAM167B MCAM GALM PMPCB GPX8 SMPDL3B PFKP AREG TMEM237 ADTRP L2HGDH CELF2 CYP1B1 TRAM2 FNDC3B MS4A6A CLTC BPHL JAK1 NLGN1 MET ZNF585A RPL28 SEC14L1 AACS SH3BP4 LSS STYX MAPT SGF29 LY6E LIMCH1 SFN EXOC4 NR6A1 FEZ2 JAG2 DPF3 EPSTI1 RBM47 CD40 IFIT1 ZNF703 BDKRB2 TINAGL1 QSOX1 HMGCR AK5 MORN4 COL5A1 TMT1B PPP2CB BTN3A3 FAM171A1 GRB10 TMEM165 ITGB1 INHBA PLOD2 MDK AQP1 METTL18 SPPL2A CAV1 LLGL2 NTN4 SYCP2 CEP95 BABAM2 APOE AP1M2 TXNIP SERPINB1 CRIM1 EMP1 GGT7 MATN2
Column: 13046_2025_3576_MOESM2_ESM.xls-NSCLC-TECs-Feature

Genes (627): GPX8 TFF1 RDM1 CSRP1 FEZ2 PLA2G4A DUSP5 RAET1E BMF CLMB ANKRD50 TMEM92 MERTK TNFRSF12A DBNL IFT81 ARHGAP24 CCDC15 TPD52L1 CASTOR1 CLEC10A EFNB1 UBD ETFB HS3ST1 LACTB2 DUSP23 AKAP12 INHBA CD200 TEAD3 AK5 ERCC2 DRC11 HNF1B FLVCR2 UBAC2 NAV3 MFSD2A PCOLCE2 SERPINE1 CXCL10 KCNT2 N4BP2L1 FSTL1 FRMD4A ZNF467 GIMAP4 ADGRE1 PFKP DPF3 ABTB2 FHL2 GLRX ZSCAN18 BIRC3 GCA TIMP1 IFIT3 TOM1L1 HEXA STK17A GBE1 GPRIN2 RALGAPA2 C19orf33 STARD13 SPOCD1 SGK1 TSPAN7 RCBTB2 MAPRE2 PAFAH1B3 VTN RRAS NFE2L3 CEMIP ENO3 ACYP1 POLR2I EEPD1 DDHD1 GPRIN3 PRKAG2 UACA TPM4 CEP170 CYP51A1 RND3 GLIPR1 ADAMTS4 REEP1 NREP SMS SUSD2 ERCC6 ABRAXAS1 MYH9 TJP2 LRFN1 LRRC32 RBM47 PEA15 ARHGAP10 TUBB6 HSPA5 HERC5 ABCG2 G0S2 OASL QSOX1 POF1B ZNF581 LGSN ACLY PTX3 ADAM9 NLGN1 CYP4F11 TRAPPC6A KLHDC1 LY6E CLDND2 DGKG GABRB3 WDR91 AP1M2 PNPLA3 TPM1 LCN2 PAPPA CCL1 ABHD17C AJUBA IFIT2 EPSTI1 PSMB9 PVR ALDH3B1 MAGEA6 LLGL2 ZSCAN21 MIF4GD NF2 FERMT3 CPLX2 SKIL GALNT6 LIMA1 IGFL1 PLXNA2 SQLE ODAD4 NIPAL4 IL33 IFI16 GCNT3 LBH GBP2 SPOCK1 PSMD2 PDLIM1 MYL9 TIAM1 LMNA TTC39A MANF BICC1 EFR3B PDZK1 LSS SORBS2 FGFBP1 ABCC3 ANXA13 UBE2L6 SMURF2 ATP8B4 RALB PARP14 DDC PLS1 AXL CRIM1 AMOTL2 DHCR24 STAT4 ITPRIPL1 PRCP KHDRBS3 RNF141 LDB2 PDGFB TNFSF10 MLPH APOL4 CLDN5 CLU BEX2 ARHGEF28 NEXN GGH SQOR LASP1 TMEM116 RNASE6 PIK3C2B TNFSF18 SEMA6A RGMB PLK4 DLAT FAM171A1 FILIP1L UAP1 PARP9 ACKR1 CLSPN BCAR1 BDKRB2 LGALS3 PPP1R14A IGFBP3 DOCK10 PDGFA MT2A SLC46A3 CACNA1G CYP2S1 AKR1C3 DDR1 RAB11FIP1 PHGDH PRICKLE1 CENPW ANKRD1 NEK10 KRT81 RFTN1 FOXA1 TXNRD2 DTNA FRMD6 KYNU NECTIN3 SFR1 NES TCF19 ANXA3 FOXA2 PROX1 PYCR1 MUC5B TAGLN VASP CLK4 MPP4 AGL SAT2 ADM2 CES1 BMP4 PTGES LGALS9 TXNIP LIMCH1 CSRP2 CLDN2 IFIT1 DIAPH3 TESK2 NTN4 PLOD2 TFPI SH3BP4 EDN1 HPGD FRY KCNN3 THBS1 ARSJ HHIPL2 SWAP70 SESN3 CDCA4 CALCRL REXO2 MAN1C1 LDLR LGR4 EHD4 ST6GAL1 CRIP1 ADTRP ADAMTS6 FGG GPX2 SEC24D ACSL4 TM4SF20 APOL6 LYVE1 HDAC9 IFNGR1 HSD17B11 CENPE ANKRD30A E2F7 FAM81A C1R INO80C CD40 CEACAM5 NMT2 MAPT SGF29 CCND3 CLIP1 DYNC2LI1 DLC1 EVA1A SERPINB8 UNC5B FGB KIF20A MMP7 DSG2 FGF16 ELOVL7 RAB20 SLC7A1 SERPINF2 AKR1C2 FGA FLNA DTL ACKR4 PPFIBP2 PSMB8 NEGR1 CEP55 NEK11 GALM NLRC5 ALDH3A1 CCDC190 HSD17B14 NEK7 MGARP SPP1 ARVCF SLCO2A1 SEMA3C KRT8 ANKZF1 EMP1 ENC1 ROBO4 RAET1G ZYX RNF26 CKB CITED2 MSMO1 CCND1 SEC14L1 PPL SEMA3D STYK1 FSTL4 EIF4G1 EVPL RGS4 SLC40A1 PPM1N FST TNFSF15 IFI44L DKK3 APLN SMAP2 RASSF8 SERPINB1 BLVRB ESM1 KSR2 SPRY2 PXDC1 CYP24A1 B4GALNT1 CELF2 IL18 SAT1 SULT1B1 VEPH1 ELK3 CDR2 STYX LATS2 SOX9 NEO1 DNAJC28 ZNF84 ANPEP CEACAM6 MGLL MATN2 HLA-B C1orf21 EIF5A CEP95 PHYH GLCE DPYSL2 MTMR10 CLDN11 SNAPC2 PFN1 TMEM154 TMEM205 PPP1R13L ZIC2 SELL RRAS2 PDLIM7 EYA4 ELF3 CH25H ZKSCAN4 CAV2 S100A4 TM6SF1 ACTB FDFT1 TSC22D1 MCCC2 CAMSAP3 RNF144A C5 CA4 RRP15 RCN3 ENG RAD9B SCRG1 PTP4A3 TNFSF4 ALPK2 APOH TANC1 SAMD4A TBC1D15 CFH CDH2 ISG20 TRAM2 GPCPD1 HGD JAK3 BTN3A2 COL13A1 RHOJ RAMP2 SLC22A3 CA12 MX1 PREP CFI PRSS23 SHISA3 FBXL19 MT1E MAP7D3 OSBPL7 HMGCR OAS1 HELQ OIP5 GABRA5 PHACTR2 AGR2 OGFRL1 NTS LTA4H GPR176 POP1 USP48 TNS4 CFB GNG12 PSAP PON3 LPAR6 ARL4A SPINT2 OGFOD1 MYRF RAPGEF5 TMEM237 TMEM165 MDK SHCBP1 EXT1 GDF3 CXCL16 SLCO1B3 SLC67A1 PTPRF DDAH1 DESI1 FAIM2 FYB1 APOL3 F2R HLA-F ADGRF4 APOL1 CYB5B GPC6 CD274 SCUBE3 PCDHB14 HHIP DSEL ACAT2 DHCR7 RALGPS2 HYI MTHFD1L ZNF32 DTX3L MCAM TEK SGCD KCNB1 TANC2 ENTPD1 MS4A6A EHBP1L1 LYPD1 TINAGL1 S100P RAI14 ECH1 HECW2 SPAG16 IRAK4 COL5A1 RANGAP1 DLGAP5 TCIM TMT1B ARHGAP22 SLC2A3 GIP AQP1 PDE7B SHANK2 IKBIP SPIRE1 ARFGAP1 GGT7 C3 ARHGEF1 MATCAP2 KRT4 MYDGF A2M MICAL2 COPG1 FLNB CXCL5 SPATA12 DNAJC12 AKR1B10 SPAAR ABCC2 PDE10A TESC PDGFC TNFAIP2 PLOD1 ACOT7 GDPD1 CYBA SVBP MISP GIMAP2 FADS3 DNAJC22 VCAM1 MET CALD1 ADGRE5 PDK4 STC1 DNPEP CNTN1 EBNA1BP2 ZNF431 HLA-DMB MAP1B AKR1C1 LRP4 RNF213 ACO1 BMP6 FZD4 NOL4L VCL RAB27B DHRS3 FGL1 DSP MICB FBXO32 PNMA2 INSL4 PDP1 FNDC3B CFP SLC23A1 PRAME APBB2 TM4SF4 ATP6V0A1 RIPK4
Column: 13046_2025_3576_MOESM2_ESM.xls-A549-TECs-Feature

Genes (40): RGS16 SSX1 PNPLA3 CFI PAGE5 CSAG1 COL6A3 PAGE2 SPANXB1 MAGEA3 PTGES APOE AXL ESM1 MAGEA12 MAGEA4 ANKRD1 ABCC3 TMEM154 COL1A1 CCND1 SELL COL13A1 AKAP12 FPR2 PAGE2B MAGEA10 NAV3 MGLL AKR1B10 GRIP1 CSAG3 MAGEA6 AKR1C2 PRSS23 PID1 FERMT3 IL13RA2 ARHGAP24 CES1
Column: 13046_2025_3576_MOESM2_ESM.xls-H1755-TECs-Feature

Genes (955): PRRT3 KRT7 FMO5 RPP25L BAG2 PAXIP1 ACVRL1 LETM2 SLC7A7 ADGRL4 HDDC2 VWF PRCP PLCXD1 PRR11 THEM6 CCN2 ELOVL7 CTHRC1 MVK CCDC171 CYP24A1 FOXA1 CSGALNACT1 SDK2 S100P PPFIBP2 UBE2S NUCB2 SYBU SOX18 GSTA1 NT5C MLPH EFNB2 SCNN1B HOXC9 ANK3 SLC51B UXS1 NID1 SVEP1 POLD2 RNF114 GAL3ST1 MRPS26 GABRB3 LGSN RIPK4 SCRN1 ALDH3A1 GPRC5A CARD8 INSL4 CENPH ACAT2 ERG28 PMVK CAVIN3 OBSL1 ATP8B4 POP4 DLGAP5 ENTPD1 APOH DSG2 RASGRP3 KAZALD1 GDF3 SPRY1 HLA-F PITX1 KCNK6 ASB9 PTK2B RASEF MAF BCAT2 LDLR MAP9 TM4SF5 RUNX1T1 TMEM106C POF1B ARHGEF9 TLCD1 C1orf53 COX11 GLA SDS RCCD1 FGA MKKS CISD3 CYP4F11 KRT4 S100A9 GABRA5 ABCC2 PCDH12 PRIM1 HSD3B7 TCF4 ANKEF1 SSR3 ALPK2 KRT6A LGR4 CORO2A ADAMTS4 FDPS SLC25A45 OAZ2 DOCK4 ID3 MT1F NUDT7 MAOA ARHGDIB PDZK1 HECW2 PLS1 MGP ARHGAP6 COQ9 MUC5B CRIP1 SHROOM4 PTER F12 AKR1C1 VASH1 LIPA MRPL58 A2M KRT81 FOXQ1 PBK LRRC75A METTL27 NQO1 NTRK3 LAMB3 GIMAP7 SLC45A4 RITA1 MT2A FSTL4 TCF15 LMO2 AVPI1 TMEM204 CDCA7 LGALS3BP TGFB1I1 CDK5 ROBO1 GAREM1 DBNDD2 SETBP1 MIEN1 HAVCR1 HDAC11 HGD POPDC3 KIAA1217 SERPINA1 POLD4 SNAPC5 CCNB2 HHIPL2 EREG MARCKSL1 PDK4 HORMAD1 DLL4 CLMB CKB GPC5 C1orf56 CXCR4 PCSK1N SUSD2 SLC43A3 PTGES2 TMEM238 CCN5 COMTD1 SLC35F3 CYBA SPECC1 SHROOM2 GSKIP PLCB1 FLAD1 RAB27B PARD6B SOX4 NAV2 MGMT TMEM37 C3 PRDX2 NR0B1 CFP PKP3 FOXA2 FTCDNL1 DIPK2B TFF1 PTP4A3 SLC22A3 FXYD6 FYB1 NHS HSPG2 IGFBP5 TOP2A IGFL1 EFR3B AURKA PTP4A1 OPN3 COLGALT1 SLC67A1 TGFB1 MAP1S ACKR4 RNASE4 ANXA13 TIMM22 ADAMTS5 AGPAT2 RHCG WWC1 EYA4 NR1H4 AKR1C2 MESP1 ADGRF5 PLAU ALDOC ARG2 B3GNT3 PLPP3 ARSL NME1 MATCAP2 KIAA0319 CAVIN2 LGALS4 VCAN CHML NSDHL DGKG UBD TNFSF10 PAX7 LIMD2 BMPR1A PDE4D TMEM116 C16orf95 ABTB2 PTGR1 FLT4 SLCO1B3 LDB2 PLCG2 MTHFS KIFC3 TRIB1 CEP55 ROS1 CPLX2 PRR15L LAMB1 MCM8 CDK1 MFAP2 MRPL12 GPATCH4 CXCL10 C1R C5AR1 MRPL28 TTC39A HEMK2 ZNF22 LAMA4 PDCD2L STAT4 MGST3 GBE1 BOLA3 TMEM14A TP53I3 RPL39L MAFF MUC1 NUSAP1 RASSF6 APOBEC3C PCLAF CENPE FADS1 SHANK2 TMEM53 LRRC32 GIMAP8 FGFR4 OASL HYOU1 SATB2 RAD51C TTC32 GOLT1B CXCL5 ABHD11 PKDCC SEPTIN1 RASSF9 ARHGAP18 FRMD4B CDK14 MPI TXN CIDEC AKR1B1 RIMKLB KCNT2 GPX2 CLIC3 MGST1 ACOX2 TRIM31 LBH ADGRE1 GRHPR KRT8 SQLE CPM TRNP1 TIMM50 JRK CASP9 ARHGAP11B CENPF RASSF7 DNAJC22 SPP1 PLCL1 TRIO KRT18 PCBD1 BTBD3 HKDC1 STMN1 OSGIN1 ATP5MC3 CCNY PTTG1 PXMP4 ADAMTSL1 CAMK2N1 SFN CA12 SCD FILIP1 SLC39A4 LYVE1 TSPAN15 PRAME C11orf86 MMP7 LMAN1 ANG PREX1 PREX2 FERMT1 LMTK3 DVL2 NALCN RRS1 DEPP1 LSR BCAM PDZD11 UBE2T MACROH2A2 FXYD3 VCAM1 CNFN C5orf63 MUC5AC HNF1B PECAM1 PKM IAH1 PNPO CHSY3 PAPPA HSD17B8 SOX17 BOP1 LGALS9 HYAL2 ST6GAL2 TC2N MMP2 TNNT1 APOL4 CST3 OAS1 TRAPPC6A KYNU S100A8 BASP1 CYP1B1 VTN HJURP CTNNB1 EGFR MEST PDE10A SEMA3C DNAJB9 PLXND1 HDHD3 PFDN6 GLDC PGS1 CA4 PLPP2 NAXE MISP ZBTB20 TFCP2L1 AREG ASPHD1 MMRN1 LBP PPM1N ATAD2 RGCC COA4 TNFRSF21 DEFB1 CES1 EIF1B TM4SF4 PPM1F PALMD SQOR MFNG GIP LCN2 RNASE6 GNG11 FDFT1 HDDC3 POLE4 CP SFXN4 GYS1 FNDC3B CYB5A FGL1 CEMIP TMEM161A ATP10A PTGES KLF5 DSP CAP2 GPRIN2 OSTC SELENBP1 WDR72 POLR1G TMEM255B KIT PEG10 MPP3 IMPA2 NUDT8 KCNB1 BRI3BP C12orf75 SMUG1 LPAR6 IPO4 MS4A6A ELF3 COA3 SPATA12 SYCP2L DACH1 COL4A1 HSPA13 PIGX IDH1 FABP5 LRMDA STEAP1 EDIL3 LDOC1 PNP SGPP2 FMN1 MEIS3 RTN4RL2 PPP1R14A ODAD4 TFAP2A UQCRFS1 THOP1 LIMS2 FGB FGG ECH1 MRPS12 PGD RHOV CLDN2 IGFBP7 CLEC10A ERBB3 DDIT3 MTHFD2 ALDH3B1 AKR1B10 ATP1B1 CAPN12 ARHGEF7 ARL8A S100A4 SPARC LHPP CBR1 ALDH1A1 ABCG2 EBP C19orf33 SPHK1 VAV3 SEPTIN6 TESC BLVRB RGS5 PPL TRMT61A AGR2 ETV5 EPS8L1 HMGB3 ANGPT2 MRPS7 HELLS IFIT2 EVPL KIF20B FLT1 C5 DENND11 RCC2 IGFBP1 CALCRL KDR ITGA2 MSMP ANXA4 RDM1 ZNF521 SLC35A4 KRT19 ALDH3A2 ABCC3 ENO3 WDR4 SLC25A23 IL33 RRM2 PCYOX1 FCHO1 SGCD ADAMTS1 RNASE1 WWTR1 RFLNB UPK1B CALM1 CXCL8 IL18 SLC40A1 TMEM92 P4HTM TM7SF2 CDH1 EPS8L2 ANKRD18A L3MBTL3 ELOVL6 SARS2 SRXN1 SERPINF2 GALK1 AKR1B15 PHKA1 HPGD SDHC MCRIP2 RBKS RBMS3 FN1 SNORC SNTB1 FGFBP1 ACKR1 CDKN3 PLCD3 UBALD2 TPD52L1 TNFAIP2 UGDH LPCAT2 NEO1 RAET1G CCDC34 TOM1L1 INSR TECR TIMCC SIX5 IFIT1 IFI44L AQP1 UCP2 ARL15 CERK KDELR3 PDLIM4 COL1A2 MBP ERLN PALD1 NEK11 NOSTRIN CENPN GIMAP6 HTRA1 ASPM TLCD4 TMEM97 JAK3 SESN3 RBM47 GINS2 GMNN NFIL3 ITPRIPL2 APOC1 THG1L MAN1C1 SAT1 SLPI SERP1 CHPF RAMP2 ADCK2 PET117 PRRC1 SH3GLB2 SDC1 CYP51A1 PAQR5 CDCA2 C1orf21 DIPK1B RSPO3 GCNT3 AK7 TBX18 CNTN1 BAIAP2L1 PWWP2B BIRC5 DMKN ABCB8 NLRP2 ACSS2 EHF CCDC88B INHA HS3ST1 ITM2C ATP5MC1 CYP4F3 BDKRB2 PPP2R2C TMC5 GRB10 PDE1C SLC23A1 CD24 SMIM15 TXNIP KCNN3 SH3RF2 GAS6 ANLN ARHGAP26 LXN SPR ENDOG CD276 MRPL46 LYPLA2 CDH16 NTS CFAP54 CFD IGFBP3 ZCCHC7 DHCR24 ROR1 NOTCH4 KIF23 PDIA4 PHGDH MSMO1 GOLT1A SYNGR1 UBASH3B RAB11FIP1 CHMP4C IQGAP2 TM4SF20 GSTZ1 PTPN3 ATIC TP53I11 BICC1 ANKRD29 EPSTI1 GLRX NDST1 CD200 RBP1 ACKR3 CABYR FOS PRTN3 C1QBP ATF7IP NUDT4 HERC5 PRXL2A TNS4 NIT2 PDZK1IP1 LACTB2 ELK3 CDA GDF15 SPINT2 AHNAK2 HLA-DMB MSL3 POLR3H CDKN2D POP5 IGFBP6 AQP3 CEACAM5 GIMAP4 RPA3 IGSF1 PLVAP N4BP2L1 STK32C COL18A1 HMGCS1 DBI INKA1 GJA1 G6PD DCBLD2 GIMAP1 PON2 TRIM7 NLGN4Y SDF2L1 PIEZO2 SPX CYP3A5 SELL PRKCA FBXL19 CYB561D2 FMNL2 MIMS2 SOX9 ID1 CLSTN3 PPIF PCYT2 CCDC68 PRR15 TOX3 EBF1 SACK1A ADISSP RNF144A HSPA5 WSB1 ANKRD37 FXYD2 RBP4 TRIM29 NNMT NREP TEAD3 DKK1 LRP4 TSPAN18 PTPRE STC1 TXNDC17 SPSB3 PON3 BBS4 TFPT ZFP36 SEMA6A NEK10 CD40 SULT1C4 TPX2 SDSL RGS3 MMAB SAC3D1 EFNA5 B4GALNT1 LTBP3 CPNE5 SAA1 PARD3 USH1C RNF157 AKR1C3 EFNA1 PKIG MYEOV DISC1 ORC6 MSRB2 ACACB TMEM141 HOMER3 EPHX1 SELENOK KDELR2 AP1M2 ANKRD30A HMBS CHCHD4 NUDT1 ANTKMT ANAPC15 EEPD1 NOX4 UNC5B LAMA3 ENTPD2 DCHS1 NUP210 TAF1D IFIT3 CLDN1 PRC1 MIX23 RAB20 HSP90B1 CEACAM6 MRPS27 EEF1A2 MAGEA6 CYP2S1 F8A1 PCOLCE2 F2 MANF RHOJ CLEC14A MECOM EPDR1 FAM81A HECW1 ESYT2 SERPINA3 EXOSC5 ZNF618 MKI67 AP3M2 CST1 UCHL5 FAR2 KCTD12 GMFG INAVA CYC1 TK1 REEP1 SELENON SRPRA STEAP2 TSPAN13 C1orf54 UQCC3 BIRC3 CCNB1 DLL3 ENOX1 SUCLG1 VSTM2L GPAA1 CD93 ATP8B1 TSPAN7 CA9 CCND1 NOL3 F2R SCNN1A ARAP3 LLGL2 PECR MT1X GREB1L MYRF MEF2C PCDH17 DHCR7 SLC27A5 RDH5 ACY1 HDAC7 CYYR1 INPP5D PNMA2 C1QL1 ETFB TMT1B
Column: 13046_2025_3576_MOESM3_ESM.xls-A549_vs_all_MCTS_EC-Genes

Genes (874): POF1B EBP RAB27B INHA HDAC7 RBMS3 FPR2 TSPAN13 PDCD2L TP53I3 PIEZO2 SMIM15 TM4SF5 APOE CYP3A5 CCND1 C16orf95 BOP1 ACOX2 GSTA1 PRC1 HNF1B EIF1B WWC1 SYCP2L PON2 PHKA1 SQOR TLCD4 OAS1 LMO2 LIMS2 IL13RA2 CAP2 PREX2 ESYT2 COA3 FDFT1 PTGES NAXE POLR3H PRXL2A CLIC3 BLVRB KCTD12 C5orf63 RDH5 GOLT1B TOP2A SNAPC5 CLDN1 ZNF618 PRIM1 MCM8 S100P PARD6B MRPS26 C11orf86 DHCR24 MSMP CST3 MAGEA4 ECH1 HAVCR1 NME1 PGS1 PALMD ATF7IP KDR ATP8B1 NUP210 DVL2 PRR15L CEACAM6 SAA1 ITGA2 TECR GALK1 F8A1 ID1 MARCKSL1 C1orf54 GRIP1 OPN3 MTHFS ADISSP THOP1 CFI SELENON CHCHD4 PAGE2 ARSL UQCC3 MMAB NLRP2 LGALS3BP PRR15 HPGD KIAA0319 GNG11 FABP5 NOL3 PLPP3 MRPL28 RSPO3 SAT1 SPANXB1 TLCD1 AKR1C2 TRAPPC6A RPL39L CISD3 LETM2 TMEM238 PDE4D MLPH FAR2 NT5C SLC51B ANXA4 FERMT1 TNFRSF21 TIMCC ACVRL1 NLGN4Y MAGEA10 EFNA1 CABYR HSPA13 CCN2 CD24 OBSL1 CYP24A1 TRIO SCD SELENBP1 SLC35F3 ERLN SCNN1B TIMM22 HSPA5 HSD3B7 ACKR3 EPS8L1 TMEM97 PRDX2 GABRB3 ATP5MC1 MPP3 DSG2 DNAJB9 USH1C CDK1 AQP1 LAMA3 CYP1B1 SPHK1 CPLX2 PON3 TNNT1 ADCK2 PITX1 CYP4F3 ADGRF5 TRIM7 GIP PTK2B UCP2 CPNE5 EGFR POLD4 TM4SF4 HGD UXS1 ASPHD1 INAVA PRCP LDB2 SOX17 SHROOM4 ENOX1 NREP IGFBP1 MAP9 GRHPR ENTPD2 PLCB1 FMNL2 GAS6 MRPL46 SSR3 MAF SNTB1 CYB5A RITA1 PREX1 ZBTB20 RUNX1T1 ELK3 APOBEC3C CXCR4 NID1 LMAN1 MT1X CA9 GCNT3 TFF1 DISC1 HDAC11 PLCD3 NOSTRIN ROS1 RGCC VASH1 LIPA C19orf33 ARG2 TMEM106C ADAMTS5 TPD52L1 ATIC LGALS4 MVK LGSN ROR1 CST1 COMTD1 TSPAN15 PRRC1 FTCDNL1 MRPS12 TPX2 FLT4 SDSL ELOVL6 ATP5MC3 NR1H4 ALDOC MUC5AC MT2A AK7 RBP4 MGST1 RASSF7 POP5 PTGES2 PNP LAMB3 FILIP1 SETBP1 UBALD2 FGG MEST GIMAP4 EDIL3 ZNF521 PTTG1 GIMAP7 SGPP2 AGPAT2 SLC67A1 LYPLA2 SDC1 LPAR6 HSD17B8 HDDC2 AKR1B15 P4HTM SH3GLB2 VWF LMTK3 PCBD1 VSTM2L CBR1 CCDC171 FMO5 MACROH2A2 SARS2 KAZALD1 PRR11 ANG OAZ2 PKIG MFNG SULT1C4 TRIM29 GOLT1A GLA PPM1F CHML PDLIM4 INSR DLL4 DEPP1 CKB COL1A1 CD93 UBE2S IL18 TMEM53 PEG10 CCNB1 CCDC88B CAVIN3 GPAA1 TP53I11 EBF1 HECW2 SSX1 NQO1 RTN4RL2 KRT81 CD276 RRM2 COL18A1 HMGCS1 COL1A2 SERPINA1 APOC1 PAQR5 LHPP JRK WSB1 ANXA13 PAX7 ADAMTS4 PRKCA C12orf75 BMPR1A ANKEF1 NUCB2 PECAM1 KCNK6 LGALS9 SDF2L1 SFXN4 NOTCH4 PCSK1N SOX18 RASEF F2R ETFB ACACB IGFBP5 TMEM14A GYS1 SPP1 MMP7 RASSF9 NFIL3 SEMA6A RAMP2 DCBLD2 EFNA5 PLVAP NTS LAMA4 DENND11 PRTN3 SLC45A4 ABCB8 INKA1 ID3 MRPL58 PDZK1IP1 BIRC5 PCYOX1 PCYT2 NUDT7 FCHO1 CNFN BASP1 WDR4 AGR2 ARHGEF9 PCLAF FGB GAREM1 ZNF22 GPRC5A LDOC1 VCAN GLRX MISP MRPS27 ANKRD37 LRRC32 ANLN CTNNB1 TMC5 LRRC75A POLD2 FRMD4B CASP9 TM4SF20 CSGALNACT1 MPI PAGE5 CAMK2N1 ANKRD18A MECOM GSTZ1 TCF4 MRPS7 MESP1 SRXN1 FXYD2 UPK1B PALD1 TIMM50 ARHGEF7 CYYR1 FGFR4 SELL EPDR1 HSP90B1 GINS2 RBM47 UBE2T HOXC9 C1QBP ZFP36 CARD8 METTL27 PWWP2B ACSS2 SEPTIN1 UBASH3B PLCG2 SPINT2 TRMT61A ASPM S100A4 CALCRL SLC25A23 POPDC3 HTRA1 MMP2 SH3RF2 TNFSF10 BCAT2 TSPAN18 CORO2A PKDCC OSTC SLC7A7 PLCXD1 AQP3 ANTKMT B3GNT3 KIAA1217 DACH1 SLCO1B3 GIMAP1 MIEN1 TESC KLF5 MRPL12 TGFB1I1 EEF1A2 SDHC PRAME RFLNB ATP10A SLC35A4 CDA PTP4A1 AKR1C3 CSAG3 STEAP1 CENPE KRT7 GMFG LDLR PID1 AHNAK2 SVEP1 FYB1 PDZD11 ACAT2 MAGEA6 FDPS NALCN MAOA CALM1 LTBP3 PPM1N AKR1C1 RCC2 PAXIP1 PIGX PARD3 CLEC14A EREG SDK2 ANAPC15 MAP1S CP TMEM92 IQGAP2 CENPN C1R CRIP1 PTPRE ERBB3 AP1M2 APOH ATP1B1 ELF3 BTBD3 EFNB2 MAGEA3 HEMK2 MGMT BAIAP2L1 COX11 RGS3 PXMP4 F12 THG1L MEIS3 MSRB2 TNS4 PET117 RRS1 ZCCHC7 PLXND1 POP4 ANGPT2 PTGR1 CCNY SPX MYEOV IGFBP6 ETV5 KCNN3 ARHGDIB FXYD3 NHS IPO4 AVPI1 ABHD11 SHROOM2 ASB9 CEP55 TM7SF2 FOXA2 GPATCH4 ST6GAL2 OSGIN1 SRPRA MGST3 ALDH3B1 NUDT1 SLC25A45 CERK VAV3 RNF157 SPARC SOX9 C1orf56 GSKIP MIX23 LIMD2 TTC32 SUCLG1 SERP1 STK32C COLGALT1 TMEM37 CENPF ARHGAP18 PPFIBP2 PFDN6 SERPINA3 ALDH3A1 SYBU PAGE2B NUSAP1 TMEM204 RBKS DOCK4 BOLA3 CDCA7 RIMKLB ARHGAP26 FMN1 PNPO PTER ANKRD29 PNMA2 MSMO1 KRT6A COL4A1 MIMS2 CDKN2D PTP4A3 HKDC1 RHCG CFD CAVIN2 MANF DBNDD2 PBK CLSTN3 GPX2 NAV2 SCRN1 GREB1L CDK14 MKI67 COL6A3 POLR1G CDCA2 GMNN HORMAD1 CCN5 MT1F HDDC3 THEM6 LRMDA TRIM31 SAC3D1 C1QL1 GDF15 DIPK1B PCDH17 PPP2R2C SEPTIN6 RHOV PPP1R14A AKR1B1 ITPRIPL2 DCHS1 SLC39A4 NOX4 NR0B1 HJURP ITM2C ENTPD1 GIMAP6 SFN PHGDH PGD NIT2 NDST1 DKK1 CCDC34 PECR FLAD1 TFCP2L1 SMUG1 ALDH1A1 LAMB1 ARHGAP11B MMRN1 SPRY1 ARAP3 UGDH HHIPL2 EPHX1 IGFBP7 GJA1 CYB561D2 NUDT8 STEAP2 WDR72 HSPG2 AP3M2 ORC6 SLPI MAFF POLE4 TBX18 NUDT4 DHCR7 MKKS IDH1 TFAP2A TGFB1 ARL15 TMEM161A SPSB3 LACTB2 FGA GBE1 RGS16 KRT8 CXCL5 PPIF ADGRL4 INSL4 LBH PTPN3 NNMT BCAM STMN1 SPR HDHD3 SPECC1 SLC43A3 RBP1 ADAMTSL1 AREG RPA3 KYNU SELENOK ABCG2 TXN DNAJC22 PCDH12 CCNB2 AKR1B10 DMKN INPP5D HYAL2 FLT1 PMVK PDIA4 KIFC3 SLC27A5 TFPT C5AR1 RCCD1 ARHGAP6 MUC1 LBP CCDC68 SNORC CYP4F11 SCNN1A CXCL8 KRT18 MFAP2 IMPA2 DEFB1 RNF144A IGSF1 GRB10 CSAG1 HECW1 ARL8A UCHL5 KIF23 TOX3 CHSY3 CLMB FOXQ1 DBI S100A8 NTRK3 CYBA GIMAP8 IL33 BBS4 CAPN12 IAH1 A2M SDS PLS1 RNASE1 SQLE CDKN3 MTHFD2 TMEM141 HOMER3 EPS8L2 CHMP4C LXN DIPK2B MUC5B ALDH3A2 MCRIP2 L3MBTL3 ACY1 SIX5 FADS1 TC2N IGFBP3 FGL1 CPM RHOJ UNC5B COQ9 CTHRC1 RGS5 PDE1C WWTR1 DSP CFAP54 GPC5 RAB11FIP1 FXYD6 ERG28 PKP3 GAL3ST1 RASGRP3 SYNGR1 TMEM255B RNASE4 BAG2 CD40 TXNDC17 DLGAP5 COA4 ANK3 MGP FGFBP1 F2 ATAD2 BRI3BP HELLS ROBO1 SACK1A G6PD KDELR3 UQCRFS1 RASSF6 ENDOG FOS FNDC3B PLCL1 PRRT3 TAF1D ADAMTS1 LPCAT2 CYP51A1 TCF15 FN1 TRIB1 MAGEA12 PLPP2 SESN3 DLL3 C3 KRT19 ABCC3 LSR RNF114 TRNP1 PKM PCOLCE2 CDK5 S100A9 KIT MSL3 SOX4 C1orf53 RAD51C HMGB3 GLDC HMBS KDELR2 TK1 CHPF CDH16 CDH1 SATB2 RPP25L EHF CES1 AURKA MEF2C PLAU MBP KIF20B HYOU1 NSDHL DDIT3 CA12 CENPH EXOSC5 CIDEC CYC1
Column: 13046_2025_3576_MOESM3_ESM.xls-H1755_vs_all_MCTS_EC-Genes

Paper: PMC12817544 (part 1 of 2)
